Paper: PMC5106032 (part 2 of 2)
Source: Rummagene, which extracts columns of genes from supplementary tables. Genes are given as human symbols even where the study used another organism, and not in the table's order.

Column: pone.0166312.s014.xlsx-Sheet1-Unnamed_10
Genes (819): AARSD1, ABCA1, ABCA7, ABHD2, ABTB1, ACLY, ACOT9, ACSL1, ACSL5, ACTG1, ACTN1, ACTN4, ADAM28, ADAP1, ADAR, ADGRG1, ADH5, AFF3, AFTPH, AGK, AGO3, AGTRAP, AIM2, AK1, AK5, AKR1C1, AKT2, ALAS2, ALDH1A2, ALG1, ALG13, ALPL, AMD1, ANAPC11, ANKRD22, ANKRD44, ANP32A, ANXA3, AOC1, AP2A2, AP2M1, APLP2, APOL1, AQP10, ARG1, ARHGAP4, ARHGAP9, ARHGDIA, ARL6IP4, ARL8B, ARPC4, ARRB2, ARSG, ASB8, ASPH, ATG16L2, ATG9A, ATIC, ATP11B, ATP11C, ATP2C1, ATP5F1A, ATP5F1D, ATP5MC1, ATP6AP2, ATXN1, ATXN7, AZU1, BAIAP2, BATF, BATF2, BAX, BBC3, BCL2L13, BEX1, BMX, BTN3A2, BUB1, BZW2, C11orf58, C19orf25, C1QC, C1RL, CA1, CA4, CALM3, CAP1, CAPG, CAPRIN1, CAPZA1, CARD8, CASP4, CAST, CBS, CCDC14, CCDC9, CCDC90B, CCL3L1, CCL4L1, CCL4L2, CCNA1, CCNJL, CD177, CD27, CD38, CD44, CD46, CD55, CD59, CD63, CD79B, CD8B, CD9, CDC20, CDC45, CDCA7L, CDK1, CDK14, CDK5RAP1, CDK5RAP2, CDK5RAP3, CEACAM1, CEACAM3, CEACAM6, CENPK, CEP63, CHFR, CIAO2A, CIMAP1B, CIRBP, CKAP4, CLEC2D, CLEC4A, CLEC4D, CLEC4F, CLK1, CLK2, CMC2, CMPK2, CMTM3, CMTM5, CNDP2, CNIH1, COA5, COL17A1, COMMD1, COMMD3-BMI1, COPG2, CORO1C, CORO7, COX4I1, COX6C, COXFA4L3, CPEB4, CPNE1, CPNE3, CPT1A, CRELD1, CREM, CRISP3, CRISPLD2, CRYZL1, CSGALNACT1, CSNK1D, CTBP1, CTDP1, CTSD, CTSG, CUX1, CYBA, CYBB, CYBC1, CYFIP2, CYP1B1, CYP4F3, DBNL, DCTPP1, DDAH2, DDX23, DDX60, DDX60L, DEDD, DEFA1, DEFA3, DEFA4, DENND3, DGAT1, DGAT2, DGLUCY, DGUOK, DHPS, DHX58, DLGAP5, DNAAF1, DNAJB6, DNAJC4, DOCK2, DPEP2, DRAM2, DRC8, DUSP18, DUSP6, DYNLL1, EGR3, EHD1, EIF2A, EIF4A1, EIF5, EIF6, ELANE, ELL2, ELP5, EMB, EME2, EML3, ENSA, ENY2, EPSTI1, ERAP1, ERO1A, ETFA, ETV7, FAM117A, FAM117B, FAR2, FBXO11, FBXO28, FBXO39, FBXW7, FCGRT, FDFT1, FES, FFAR3, FGD4, FHIP1B, FHIP2A, FHL1, FLNA, FNDC3B, FOLR3, FOXJ3, FOXK2, FRMD4B, FTH1, FYN, FZR1, GAB2, GALM, GALNT14, GBA1, GBP3, GBP5, GCA, GGT1, GJB6, GK, GLS, GMPPB, GNAQ, GNLY, GOLGA2, GPD2, GPR162, GPR84, GPRIN3, GPS2, GRAMD1B, GRB2, GRINA, GRN, GSDMD, GSN, GTF3C2, GTPBP1, GTPBP2, GUK1, GYG1, H2AC6, H2AC7, H2BC11, H2BC12, H2BC15, H2BC17, H2BC18, H2BC5, H3C4, H3C6, H4C8, HAGH, HAL, HARS2, HBD, HBG1, HBG2, HDGF, HDLBP, HEBP2, HERC6, HERPUD1, HES4, HESX1, HIF1A, HIPK3, HK3, HLA-A, HLA-C, HMCES, HMG20B, HMGN1, HNRNPAB, HNRNPH3, HNRNPL, HP, HPS1, HPSE, HS1BP3, HS2ST1, HSH2D, HSPE1, IAH1, ID3, IDS, IFFO1, IFI27, IFI44, IFI44L, IFI6, IFITM2, IFNAR1, IGLL5, IL18R1, IL1R2, IL32, IL6ST, IMMP1L, IMP4, INO80B, INPPL1, INTS11, IRAK3, IRF1, IRF4, IRF5, IRF7, ISG15, IST1, ITCH, ITGAX, ITGB2, ITSN2, JAK1, JCHAIN, JPT1, KANSL1, KATNBL1, KCNE1, KCNK7, KCTD13, KDM1B, KDM5A, KLF6, KLF7, KLHDC7B, KLHDC8B, KLHL2, KLRC2, KLRF1, KPNB1, KREMEN1, KRI1, KTN1, L3MBTL3, LAMTOR1, LARS1, LBH, LCN2, LDHA, LEPROTL1, LGALS3BP, LGALS8, LGALS9, LILRA3, LILRA4, LILRA5, LILRA6, LILRB1, LILRB2, LIMK2, LIPA, LMAN1, LNPEP, LOC102724971, LOXL1, LPCAT2, LRBA, LRP3, LRPPRC, LTBP3, LTBP4, LTF, LUC7L3, LY6E, LY9, MAML1, MAP2K3, MAP2K6, MAP3K2, MAP7D1, MAPKAP1, MARF1, MATK, MAU2, MBNL1, MBOAT2, MBP, MCEMP1, MCM4, MCM7, MCTP2, MDK, MDM4, METTL21A, MGAM, MGAT4A, MGST1, MIER1, MIF4GD, MINDY1, MKI67, MME, MMP8, MMP9, MON1B, MORF4L1, MOSPD2, MOV10, MPIG6B, MPO, MR1, MRPL16, MRPS28, MSRB1, MT1E, MT2A, MTDH, MTF1, MTIF3, MTSS1, MUTYH, MX1, MXD1, MXI1, MYBL2, MYCBP, MYL6B, MZB1, NAA10, NAA20, NAA60, NABP1, NADK, NAGK, NAMPT, NAP1L1, NAPA, NASP, NBN, NCOA3, NDST1, NDUFB5, NDUFS3, NDUFV1, NECTIN2, NEDD4, NENF, NFE2L2, NFKBID, NGLY1, NHERF1, NIT1, NLRC5, NME8, NOG, NONO, NPL, NQO2, NR4A1, NRN1, NSUN3, NTAN1, NTNG2, NUDT1, NUDT21, OAS1, OAS2, OAS3, OASL, OLFM4, OPLAH, OR2B6, ORC4, OTOF, OTUB1, OTUD5, P2RX4, P4HB, PABPC1, PAG1, PARP14, PCDH9, PCLAF, PCM1, PCP2, PDCD10, PDCD6IP, PDLIM2, PEPD, PFDN1, PFKFB3, PHF11, PI4K2B, PICALM, PIGG, PIK3AP1, PLAAT4, PLAUR, PLB1, PLEKHG2, PLPBP, PLSCR1, PMAIP1, PML, PNPLA1, POGZ, POLR3GL, PPA2, PPIA, PPP1CB, PPP1R12C, PPP1R2, PRKAR1A, PRKCD, PRKCSH, PRKDC, PRMT5, PRR13, PRRC2B, PRSS33, PRTN3, PSMB3, PSME3IP1, PTBP1, PTGS2, PTOV1, PTPRC, PTPRJ, PUF60, PXN, R3HCC1L, R3HDM4, RAB1A, RAB20, RAB29, RAB2A, RAB34, RAB43, RAB7A, RAB8B, RABGEF1, RABGGTB, RALGAPA1, RALGDS, RANBP3, RARA, RASA3, RASGEF1A, RBM33, RBM39, RBM4, RCN3, RCOR3, REXO1, RGL4, RGS3, RIN3, RIPK2, RMC1, RMDN1, RMI2, RNASE1, RNASEH2C, RNASEL, RNF10, RNF169, RNF213, ROMO1, ROPN1L, RPAIN, RPH3A, RPL13, RPL18, RPL22, RPL26L1, RPL27A, RPL4, RPLP0, RPLP2, RPS11, RPS14, RPS3A, RPSA2, RRM2, RSAD2, RSRC2, RSRP1, RTP4, RUBCN, RUBCNL, RUNX1, RUNX3, RUSF1, S100A12, S100A8, SAFB, SAMD3, SAMD9L, SAP30BP, SAR1A, SAR1B, SARNP, SAT1, SBF2, SCP2, SCYL1, SEMA4B, SERINC2, SERPINB10, SERPINF1, SERPING1, SESN3, SET, SFXN5, SH3BP2, SHMT2, SHTN1, SIGLEC1, SINHCAF, SIRPB1, SLAIN1, SLC12A1, SLC12A9, SLC16A3, SLC24A4, SLC25A45, SLC26A8, SLC2A14, SLC2A3, SLC35E1, SLC36A1, SLC37A3, SLC3A2, SLC49A3, SLC67A1, SLC67A2, SLC7A7, SMARCD3, SMCHD1, SMIM14, SMTNL1, SNRPD2, SNRPF, SNX19, SNX6, SOD2, SPATA13, SPATC1, SPATS2L, SPCS3, SPN, SPOCK2, SPTLC2, SPTY2D1, SRGAP2C, SRP72, SRPK1, SRRM1, SRRM2, SRSF11, SRSF5, SSB, ST3GAL4, ST6GAL1, ST6GALNAC2, ST6GALNAC4, STK25, STX10, STX4, STYXL1, SUDS3, SULT1A3, SUMO2, SUPT5H, SVBP, SYNJ2BP-COX16, TANGO2, TAP2, TBCA, TBKBP1, TBL1X, TCL1A, TCN2, TCOF1, TDP2, TECPR2, TEN1, TFRC, TGFBI, TGFBR1, THYN1, TIMM10, TIMM10B, TIMM50, TIMP1, TK1, TLE3, TLE4, TLE5, TLK1, TMA16, TMBIM6, TMC6, TMCC1, TMCC2, TMED10, TMEM119, TMEM120A, TMEM123, TMEM126B, TMEM150B, TMEM167A, TMEM176A, TMEM176B, TMUB1, TNFAIP2, TNFRSF14, TNFRSF1A, TNFRSF25, TNFSF13B, TNNT3, TNRC6C, TOP2B, TOX4, TP53, TP53I3, TPGS2, TPM2, TRAF3IP3, TRAPPC10, TRAPPC5, TRAPPC6A, TRIM22, TRIM25, TRIM27, TRIM6, TRIM69, TSTD1, TTLL3, TUBA4A, TYMP, TYMS, U2AF1, U2AF1L4, UBE2D2, UBE2D3, UBE2F, UBE2L6, UBTF, UCHL5, UHRF1, ULK3, UNC13D, UPF3A, UPP1, USF1, USP18, USP47, UTS2, VAMP1, VNN2, WAC, WARS1, WASHC3, WASHC4, WDR1, WDR41, WIPF2, WSB1, XAF1, XKR3, XRCC5, XRN1, YIPF3, ZAP70, ZBP1, ZDHHC19, ZDHHC7, ZFP36L1, ZFYVE27, ZNF185, ZNF213, ZNF329, ZNF410, ZNF438, ZNF516, ZNF600, ZNF684, ZNG1A, ZSWIM7, ZZEF1

Column: pone.0166312.s014.xlsx-Sheet1-Unnamed_17
Genes (641): ABCA13, ABCG1, ABTB1, ACAA1, ACADVL, ACOT9, ACSL4, ACTB, ACTN1, ADAM10, ADAM8, ADAMTS10, ADAMTS2, ADCY3, ADGRG1, ADIPOR1, ADNP2, AGK, AGO3, AGTRAP, AK1, AK5, AKAP1, AKAP10, AKT2, ALAS2, ALDH1A2, ALPL, ALYREF, AMD1, ANAPC11, ANAPC7, ANKRD44, ANXA5, AOC1, AP2A1, AP2A2, AP2B1, AP2M1, APBB1, APLP2, APOL1, APOL3, APP, ARG1, ARHGAP33, ARHGAP4, ARHGAP9, ARHGDIA, ARIH2, ARL8B, ARMC8, ARPC4, ARRB2, ARRDC1, ASNSD1, ASPH, ATF3, ATG7, ATOSB, ATP11B, ATXN2L, ATXN3, AXIN2, AZU1, B3GNT8, BABAM2, BAZ2B, BCKDHA, BCL11A, BCR, BEX1, BICDL1, BIN3, BIRC2, BNIP2, BPI, BRD8, BTNL3, BZW2, C11orf58, C19orf25, C1GALT1, C8G, C8orf33, CA4, CALM1, CAMP, CANX, CAP1, CAPZA2, CASP4, CASP5, CAST, CCND3, CCNJL, CCSER2, CD177, CD36, CD38, CD44, CD63, CD8A, CDK14, CDK5RAP2, CDKN1C, CDPF1, CEACAM3, CEACAM6, CEACAM8, CEMIP2, CEP63, CFLAR, CFP, CHIT1, CHTOP, CIAO2A, CIAPIN1, CIMAP1B, CIRBP, CLEC3B, CLEC4A, CLPTM1L, CMPK2, CMTM5, COA5, COL17A1, COMMD1, COMT, COQ8A, CORO1C, CORO7, COX5B, COX6C, COX7A2, CPNE1, CPVL, CRACR2B, CRELD1, CRIP2, CRISP3, CTBP1, CTSG, CUL4A, CWC15, CYBC1, CYRIB, DAAM2, DAPK2, DAZAP1, DDAH2, DDX39B, DDX59, DDX60L, DEF8, DEFA3, DEFA4, DEK, DGKA, DGKZ, DHRS4L2, DHX58, DMAC2, DNAJB1, DNAJC4, DNAJC5, DNMT3A, DNPEP, DSE, DUSP18, DYNC1H1, DYSF, EEF1D, EFTUD2, EHD1, EIF2A, EIF3K, EIF4A1, EIF4E2, EIF5, ELANE, ELAPOR1, ELP2, ELP5, EMB, ENOSF1, ENSA, EPB41, EPHB2, EPSTI1, ERAP2, ERGIC3, ESYT1, ETV6, EVL, EXOC5, FAAP20, FAM117A, FAM120A, FAM153A, FAM219A, FAR2, FBL, FBXO11, FCER1A, FDFT1, FES, FGD4, FHIP1B, FHL1, FKBP8, FOLR3, FOSB, FOXJ3, GALNS, GAS2L1, GATA2, GBP3, GBP4, GCDH, GLB1, GLS, GOLGA8B, GPBP1, GPCPD1, GPD2, GPI, GPS2, GRB10, GRB2, GRN, GSDMD, GSN, GSTM2, GTF3C1, GTPBP1, GUK1, GYG1, H2AC6, H2AZ1, H2BC11, H2BC12, H4C8, HBG1, HBG2, HDAC6, HDC, HDGF, HDLBP, HES4, HIF1A, HK3, HLA-A, HLA-C, HLA-DMA, HLA-DQA2, HLA-DQB1, HLA-DQB2, HLA-G, HMCES, HNRNPD, HNRNPH3, HNRNPL, HNRNPM, HNRNPUL1, HP, IAH1, IDS, IFI27, IFI44, IFI44L, IFI6, IFNAR2, IFNG, IGFBP7, IL32, ILK, IMP4, IMPA2, INO80, INO80C, INTS11, INTS14, IQGAP1, IRF5, IRF7, IRF8, ISG15, IST1, ITGB2, ITPRIP, JMJD7-PLA2G4B, JPT1, JTB, KANSL1, KLC1, KLHDC7B, KPTN, KRI1, KRT72, LAIR2, LAMTOR1, LAMTOR4, LBH, LCN2, LDHA, LEF1, LEPROTL1, LGALS3BP, LGALS8, LILRA5, LILRA6, LILRB1, LILRB2, LIMK2, LIMS1, LMAN2, LMO2, LOC400499, LPCAT2, LRRN3, LRWD1, LTAP1, LTBP3, LTBP4, LTF, LUC7L3, LY6E, LYSMD3, M6PR, MAN2A2, MAN2C1, MAP2K2, MAP4K1, MARCHF2, MBP, MCEMP1, MCM3, MCM7, MED28, METTL22, MGAT4A, MGST3, MIER1, MIF4GD, MITD1, MMP8, MOB3A, MORF4L1, MORF4L2, MPO, MPPE1, MRPL23, MRPL28, MRPL34, MRPL51, MRPL52, MRPS28, MS4A3, MT1E, MTERF4, MTSS1, MUTYH, MVB12A, MXI1, MYH9, MZT2B, NAA10, NAA20, NAA50, NAGK, NARS1, NCF1, NCOR2, NDUFA10, NDUFB5, NDUFV1, NECTIN2, NEDD4, NENF, NGLY1, NHERF1, NLRC4, NLRC5, NME3, NME8, NOG, NOP53, NPRL3, NQO2, NSA2, NUB1, NUP50, OAS1, OASL, OLFM4, OLR1, OR2W3, ORC4, OTOF, P2RY10, PABIR2, PABPC1, PAQR4, PARP12, PCLAF, PCM1, PCNA, PCYT1A, PDCD10, PDIA3, PDLIM2, PDXK, PEPD, PFDN1, PFN1, PIGQ, PIH1D1, PIK3IP1, PISD, PKD2, PLAUR, PLB1, PLD3, PLEC, PLEKHA2, PLPBP, PLSCR1, PNPLA8, POGZ, POLE, POLR3GL, PPIA, PPM1B, PPP1CB, PPP1R12A, PPP1R7, PPP2R1A, PPP2R5D, PPP3CA, PRKAR1A, PRKD2, PRMT5, PRRT4, PRTN3, PRUNE2, PTBP1, PTOV1, PUF60, PUM2, RAB1A, RAB7A, RABGGTB, RALGDS, RANBP3, RAP1GDS1, RASGEF1A, RBM17, RBM23, RBM39, RCE1, RCN3, REXO1, RFFL, RMDN1, RNASE3, RNASEL, RNF14, RNF169, RNF213, RNH1, ROGDI, RPH3A, RPL15, RPL17, RPL36A, RPLP0, RPLP2, RPS21, RPS6KA1, RPS9, RPTOR, RSRP1, S100A10, S100A8, SAMD3, SAMD9L, SCAMP2, SCP2, SDHAF3, SEPTIN5, SEPTIN6, SERINC3, SERPINB10, SERPING1, SH3BP2, SHC1, SHMT2, SIGIRR, SIGLEC1, SIRAL2, SIRT6, SIRT7, SKIC8, SLC12A1, SLC12A9, SLC26A8, SLC29A2, SLC2A3, SLC35B2, SLC39A3, SLC43A2, SLC49A3, SLC51A, SLC6A6, SLC7A6, SLC7A7, SMARCD3, SMARCE1, SMIM14, SMTNL1, SNCA, SNRPF, SNX17, SNX19, SNX27, SNX4, SPATS2L, SPN, SPTLC2, SRPK2, SRSF11, SRSF5, SS18, SSR2, SSR3, ST3GAL4, STARD3, STUB1, SUMO2, SUMO3, SUPT5H, SVIL, SYNJ2BP-COX16, TANGO2, TARM1, TBC1D8, TBCA, TBL1X, TBL2, TCF3, TCN1, TCN2, TECPR2, TEN1, TFEC, THEMIS2, THYN1, TIMM10, TIMM50, TK1, TLE3, TLK2, TM7SF3, TMA16, TMBIM6, TMC6, TMCC2, TMED2, TMEM120A, TMEM123, TMEM150B, TMEM175, TMEM263, TMUB1, TNFAIP2, TNFRSF14, TNFSF13B, TNFSF9, TOM1, TOP2B, TOX4, TPI1, TPM2, TRABD2A, TRAP1, TRAPPC10, TRAPPC4, TREML1, TRIM22, TRIM27, TRIM69, TSG101, TSPAN2, TSPYL2, TTLL3, TUBA4A, TXNDC15, UBE2D2, UBE2D3, UBE2E1, UBE2F, UBE2K, UBTF, UPF3A, USF1, USP18, USP19, UVRAG, VAMP1, VNN2, VPS28, VRK3, VSIG4, WAPL, WARS1, WDR1, WDR26, WDR41, WDR45, WSB1, XRCC5, XRN2, YTHDF2, YY1AP1, ZAP70, ZBP1, ZBTB34, ZBTB35, ZBTB7B, ZC3H7A, ZDHHC19, ZFP36L1, ZFYVE19, ZNF133, ZNF410, ZNF438, ZNF511, ZNF710, ZNF83, ZSWIM7

Column: pone.0166312.s014.xlsx-Sheet1-Unnamed_18
Genes (644): ABCA13, ABCG1, ABTB1, ACAA1, ACADVL, ACOT9, ACSL4, ACTB, ACTN1, ADAM10, ADAM8, ADAMTS10, ADAMTS2, ADCY3, ADGRG1, ADIPOR1, ADNP2, AGK, AGO3, AGTRAP, AK1, AK5, AKAP1, AKAP10, AKT2, ALAS2, ALDH1A2, ALPL, ALYREF, AMD1, ANAPC11, ANAPC7, ANKRD44, ANXA5, AOC1, AP2A1, AP2A2, AP2B1, AP2M1, APBB1, APLP2, APOL1, APOL3, APP, ARG1, ARHGAP33, ARHGAP4, ARHGAP9, ARHGDIA, ARIH2, ARL8B, ARMC8, ARPC4, ARRB2, ARRDC1, ASNSD1, ASPH, ATF3, ATG7, ATOSB, ATP11B, ATXN2L, ATXN3, AXIN2, AZU1, B3GNT8, BABAM2, BAZ2B, BCKDHA, BCL11A, BCR, BEX1, BICDL1, BIN3, BIRC2, BNIP2, BPI, BRD8, BTNL3, BZW2, C11orf58, C19orf25, C1GALT1, C8G, C8orf33, CA4, CALM1, CAMP, CANX, CAP1, CAPZA2, CASP4, CASP5, CAST, CCL4L1, CCL4L2, CCND3, CCNJL, CCSER2, CD177, CD36, CD38, CD44, CD63, CD8A, CDK14, CDK5RAP2, CDKN1C, CDPF1, CEACAM3, CEACAM6, CEACAM8, CEMIP2, CEP63, CFLAR, CFP, CHIT1, CHTOP, CIAO2A, CIAPIN1, CIMAP1B, CIRBP, CLEC3B, CLEC4A, CLPTM1L, CMPK2, CMTM5, COA5, COL17A1, COMMD1, COMT, COQ8A, CORO1C, CORO7, COX5B, COX6C, COX7A2, CPNE1, CPVL, CRACR2B, CRELD1, CRIP2, CRISP3, CTBP1, CTSG, CUL4A, CWC15, CYBC1, CYRIB, DAAM2, DAPK2, DAZAP1, DDAH2, DDX39B, DDX59, DDX60L, DEF8, DEFA3, DEFA4, DEK, DGKA, DGKZ, DHRS4L2, DHX58, DMAC2, DNAJB1, DNAJC4, DNAJC5, DNMT3A, DNPEP, DSE, DUSP18, DYNC1H1, DYSF, EEF1D, EFTUD2, EHD1, EIF2A, EIF3K, EIF4A1, EIF4E2, EIF5, ELANE, ELAPOR1, ELP2, ELP5, EMB, ENOSF1, ENSA, EPB41, EPHB2, EPSTI1, ERAP2, ERGIC3, ESYT1, ETV6, EVL, EXOC5, FAAP20, FAM117A, FAM120A, FAM153A, FAM219A, FAR2, FBL, FBXO11, FCER1A, FDFT1, FES, FGD4, FHIP1B, FHL1, FKBP8, FOLR3, FOSB, FOXJ3, GALNS, GAS2L1, GATA2, GBP3, GBP4, GCDH, GLB1, GLS, GOLGA8B, GPBP1, GPCPD1, GPD2, GPI, GPS2, GRB10, GRB2, GRN, GSDMD, GSN, GSTM2, GTF3C1, GTPBP1, GUK1, GYG1, H2AC6, H2AZ1, H2BC11, H2BC12, H2BC17, H4C8, HBG1, HBG2, HDAC6, HDC, HDGF, HDLBP, HES4, HIF1A, HK3, HLA-A, HLA-C, HLA-DMA, HLA-DQA2, HLA-DQB1, HLA-DQB2, HLA-G, HMCES, HNRNPD, HNRNPH3, HNRNPL, HNRNPM, HNRNPUL1, HP, IAH1, IDS, IFI27, IFI44, IFI44L, IFI6, IFNAR2, IFNG, IGFBP7, IL32, ILK, IMP4, IMPA2, INO80, INO80C, INTS11, INTS14, IQGAP1, IRF5, IRF7, IRF8, ISG15, IST1, ITGB2, ITPRIP, JMJD7-PLA2G4B, JPT1, JTB, KANSL1, KLC1, KLHDC7B, KLRC4-KLRK1, KPTN, KRI1, KRT72, LAIR2, LAMTOR1, LAMTOR4, LBH, LCN2, LDHA, LEF1, LEPROTL1, LGALS3BP, LGALS8, LILRA5, LILRA6, LILRB1, LILRB2, LIMK2, LIMS1, LMAN2, LMO2, LPCAT2, LRRN3, LRWD1, LTAP1, LTBP3, LTBP4, LTF, LUC7L3, LY6E, LYSMD3, M6PR, MAN2A2, MAN2C1, MAP2K2, MAP4K1, MBP, MCEMP1, MCM3, MCM7, MED28, METTL22, MGAT4A, MGST3, MIER1, MIF4GD, MITD1, MMP8, MOB3A, MORF4L1, MORF4L2, MPO, MPPE1, MRPL23, MRPL28, MRPL34, MRPL51, MRPL52, MRPS28, MS4A3, MT1E, MTERF4, MTSS1, MUTYH, MVB12A, MXI1, MYH9, MZT2B, NAA10, NAA20, NAA50, NAGK, NARS1, NCF1, NCOR2, NDUFA10, NDUFB5, NDUFV1, NECTIN2, NEDD4, NENF, NGLY1, NHERF1, NLRC4, NLRC5, NME3, NME8, NOG, NOP53, NPRL3, NQO2, NSA2, NUB1, NUP50, OAS1, OASL, OLFM4, OLR1, OR2W3, ORC4, OTOF, P2RY10, PABIR2, PABPC1, PAQR4, PARP12, PCLAF, PCM1, PCNA, PCYT1A, PDCD10, PDIA3, PDLIM2, PDXK, PEPD, PFDN1, PFN1, PIGQ, PIH1D1, PIK3IP1, PISD, PKD2, PLAUR, PLB1, PLD3, PLEC, PLEKHA2, PLPBP, PLSCR1, PNPLA8, POGZ, POLE, POLR3GL, PPIA, PPM1B, PPP1CB, PPP1R12A, PPP1R7, PPP2R1A, PPP2R5D, PPP3CA, PRAG1, PRKAR1A, PRKD2, PRMT5, PRRT4, PRTN3, PRUNE2, PTBP1, PTOV1, PUF60, PUM2, RAB1A, RAB7A, RABGGTB, RALGDS, RANBP3, RAP1GDS1, RASGEF1A, RBM17, RBM23, RBM39, RCE1, RCN3, REXO1, RFFL, RMDN1, RNASE3, RNASEL, RNF14, RNF169, RNF213, RNH1, ROGDI, RPH3A, RPL15, RPL17, RPL36A, RPLP0, RPLP2, RPS21, RPS6KA1, RPS9, RPTOR, RSRP1, S100A10, S100A8, SAMD3, SAMD9L, SCAMP2, SCO2, SCP2, SDHAF3, SERINC3, SERPINB10, SERPING1, SH3BP2, SHC1, SHMT2, SIGIRR, SIGLEC1, SIRAL2, SIRT6, SIRT7, SKIC8, SLC12A1, SLC12A9, SLC26A8, SLC29A2, SLC2A3, SLC35B2, SLC39A3, SLC43A2, SLC49A3, SLC51A, SLC6A6, SLC7A6, SLC7A7, SMARCD3, SMARCE1, SMIM14, SMTNL1, SNCA, SNRPF, SNX17, SNX19, SNX27, SNX4, SOD2, SPATS2L, SPN, SPTLC2, SRPK2, SRSF11, SRSF5, SS18, SSR2, SSR3, ST3GAL4, STARD3, STUB1, SUMO2, SUMO3, SUPT5H, SVIL, SYNJ2BP-COX16, TANGO2, TARM1, TBC1D8, TBCA, TBL1X, TBL2, TCF3, TCN1, TCN2, TECPR2, TEN1, TFEC, THEMIS2, THYN1, TIMM10, TIMM50, TK1, TLE3, TLK2, TM7SF3, TMA16, TMBIM6, TMC6, TMCC2, TMED2, TMEM120A, TMEM123, TMEM150B, TMEM175, TMEM263, TMUB1, TNFAIP2, TNFRSF14, TNFSF13B, TNFSF9, TOM1, TOP2B, TOX4, TPI1, TPM2, TRABD2A, TRAP1, TRAPPC10, TRAPPC4, TREML1, TRIM22, TRIM27, TRIM69, TSG101, TSPAN2, TSPYL2, TTLL3, TUBA4A, TXNDC15, UBE2D2, UBE2D3, UBE2E1, UBE2F, UBE2K, UBTF, UPF3A, USF1, USP18, USP19, UVRAG, VAMP1, VNN2, VPS28, VRK3, VSIG4, WAPL, WARS1, WDR1, WDR26, WDR41, WDR45, WSB1, XRCC5, XRN2, YTHDF2, YY1AP1, ZAP70, ZBP1, ZBTB34, ZBTB35, ZBTB7B, ZC3H7A, ZDHHC19, ZFP36L1, ZFYVE19, ZNF133, ZNF410, ZNF438, ZNF511, ZNF710, ZNF83, ZSWIM7

Column: pone.0166312.s017.xlsx-Sheet1-Unnamed_0
Caption: expression (higher fold change) in anti-dsDNA+ sub-group and minimal in anti-ENA+ sub-group (Fig 8, **S5 Table**)  Distribution of various transcripts of granulocyte associated genes that are differentially expressed in distinct SLE subgroup.This excel spreadsheet contains a list of granulocyte associated transcripts along with ensemble ID and fold change.(XLSX)  Click here for additional data file
Genes (10): CTSD, CTSG, DEFA1, DEFA3, DEFA4, ELANE, LCN2, LTF, MMP8, MPO

Column: pone.0166312.s016.xlsx-Sheet1-Unnamed_0
Caption: are the count of transcripts of a gene that are differentially expressed (Fig 7, **S4 Table**)  Distribution of various transcripts of interferon associated genes that are differentially expressed in distinct SLE subgroup.This excel spreadsheet contains a list of interferon associated transcripts along with ensemble ID and fold change.(XLSX)  Click here for additional data file
Genes (21): IFI27, IFI27L2, IFI44, IFI44L, IFITM10, IFITM2, IFNAR1, IFNAR2, IFNG, IRF1, IRF4, IRF5, IRF7, IRF8, ISG15, LY6E, MX1, OAS1, OAS2, OAS3, OASL
